Gene lists read by software from the paper's tables and supplementary files (Rummagene). Names were converted to human gene symbols, whatever the organism studied; row order is not kept.

Genes (18): CCL2, CCL5, CX3CR1, CXCL1, CXCL12, CXCL2, GAPDH, ICAM1, ICAM2, IL10, IL1B, IL6, MMP3, MMP9, SELE, TGFB1, TNF, VCAM1
Column: 395_2020_828_MOESM1_ESM.docx-1-Gene_of_interest
Caption: Supplementary file1 (DOCX 18387 KB)

Paper: PMC7666586
